Paper: PMC2689317
Gene lists read by software from the paper's tables and supplementary files (Rummagene). Names were converted to human gene symbols, whatever the organism studied; row order is not kept.

Column: v1.xml-Table_1-Gene_Name
Genes (26): ADA, ADCY3, AKR1C2, AKR1C3, ALDH1A3, CCL2, CCL26, CD36, CES1, COL8A1, DPP4, ENPP2, ENTPD1, F3, HLA-DPA1, HSD11B1, IDO1, IL7, JCHAIN, MSR1, NR2F2, PLA2G2A, PTGIS, RAB27B, SCARA5, SEMA3C

Column: v1.xml-Table_2-Gene_Name
Genes (224): ABHD5, ACSL1, ACSL5, ADA, ADAM10, ADAM12, ADAM23, ADAM32, ADAMTS1, ADAMTS3, ADAMTS5, ADRA2A, AEBP1, ANGPT1, ANKH, AOPEP, APOL3, APOL6, ATF5, ATL2, ATP8A1, BABAM2, BCL2A1, BIRC6, BMP4, BNC1, BNIP3, BST1, BST2, C1R, C1S, C3, C5, CADM1, CAPN7, CASP2, CASP8, CCBE1, CCL2, CCN2, CCR1, CD24, CD36, CD55, CDC25B, CFB, CFD, CFH, CFI, CLEC11A, CLN8, COL11A1, COL12A1, COL13A1, COL15A1, COL1A2, COL3A1, COL5A3, COL8A1, COL8A2, COLEC12, CPA4, CPXM2, CPZ, CSF1, CTRB1, CTSC, CTSD, CTSF, CTSH, CTSL, CXCL6, CYB5A, DHCR24, DPP4, DPP7, EDNRA, ENC1, ERAP1, ERAP2, ERBB2, ERC1, ESPL1, ETS1, F3, FBXL2, FBXL7, FBXO11, FBXO6, FGF1, FGF10, FGF2, FGF9, FLRT2, GLDN, HADHA, HBEGF, HDAC1, HLA-DMA, HLA-DPA1, HLA-DPB1, HLA-DQA1, HLA-DRA, HLA-DRB1, HLA-DRB4, HLA-DRB5, HRK, HSPB1, HTATIP2, HTRA3, ID4, IFI27, IFIH1, IFIT3, IGF1R, IL11, IL1R1, IL26, IL33R, IL7, JAG1, KIF14, KIF15, KIF18A, KIF23, KIR2DL1, KIR3DL1, KLKB1, LAMA1, LAMB1, LAMC1, LIPC, LRP5, LRP8, LST1, LYN, MALT1, MASP1, MME, MMP1, MMP3, MSR1, MYO1E, MYO9B, MYRIP, NAALADL1, NAMPT, NFIL3, NLN, OAS1, OAS2, OMA1, OSBPL1A, PAPPA2, PAWR, PCSK1, PCSK5, PDCD1LG2, PLA2G2A, PLA2G4C, PLAU, PLCB4, PLXND1, PNPLA8, POGK, PPP4R2, PPT1, PRSS12, PSMB10, PSMB9, PTGER4, PTHLH, PTN, PYCARD, QPCT, RHOT1, RNF11, RNF144B, RUNX1, S1PR3, SCARA5, SECTM1, SENP1, SENP7, SERPINB2, SERPINB9, SERPINE1, SERPINE2, SERPINF1, SERPING1, SFRP1, SIAH1, SLC27A3, SMAD3, SSR1, STAM, STAMBP, STARD3, STARD5, TGFB1, TGFB2, TGFBR1, THBS1, TIRAP, TMPRSS6, TNFAIP3, TNFRSF10D, TNFRSF11A, TNFRSF9, TRIM22, TRPM4, TUBA4A, UBE2C, UBE2E1, UCHL1, UCHL3, USP12, USP25, USP3, USP32, USP53, VEGFC, WNT1, XPNPEP3

Column: v1.xml-Table_3-Gene
Genes (7): ADAMTS1, COL5A3, COL8A2, HLA-DRA, MGST1, MMP1, RAB27B

Column: v1.xml-Table_5-Gene
Genes (12): COL3A1, CXCL2, EXT1, FN1, GSTT1, IL1R1, LIMK2, P4HA2, PGK1, PPP2R5C, RPL15, SORD

Column: v1.xml-Table_5-Gene_Name
Genes (6): COL3A1, EXT1, LIMK2, P4HA2, PGK1, SORD

Column: v1.xml-Table_6-Gene
Genes (23): BST1, CES1, CRLF1, CTSC, GATA6, HLA-DQA1, HLA-DRA, HLA-DRB4, HOXD13, LILRB1, LMO2, LRRC15, MAB21L2, NRN1, PLCB4, PRG4, S1PR3, SEMA3A, SFRP1, SFRP2, TBX5, THY1, TMOD1
